Source: Rummagene, which extracts columns of genes from supplementary tables. Genes are given as human symbols even where the study used another organism, and not in the table's order.

Genes (725): IL5RA RCL1 HAVCR2 SUSD3 PIGX FGD2 HMGN3 PRG3 TM6SF1 RNASE3 KCNK6 TMC8 KYNU FAM110A DMRTA1 DCLRE1C SLC37A2 TMC6 CLEC12A RHOH SLC26A9 CARD9 DERL1 SLC7A7 COX6B2 PHETA1 NFATC2 GATA1 SELP CD209 IDI1 RASAL3 PARP8 XKR8 SAR1A GNMT PLCB2 SMIM35 CD14 IL10RA NCF4 ALOX12 PTPRC OVCH2 TZMP1 IL15RA KATNA1 DMAC1 FGL1 HMOX1 ZNF225 FCAR SIGLEC1 FDX2 OR52K2 GRHL3 NCSTN CHCT1 CH25H YDJC PTAFR BANK1 SLC9A1 SLC40A1 NRAS GNA15 TXNIP TSPAN32 FAM110D EOMES SPTLC2 SPMIP7 SIRPD FKBP7 LAPTM5 CLEC4E SNX5 LY86 CHPF2 SLC51B ALOX5 C5AR2 CCL4L2 CXCL16 BATF3 SLFN14 TMED6 THEM6 CAT LHX9 OGFRL1 NCF2 PTGS1 TMEM196 SIGLEC9 SLA2 HLA-DMB SMAD4 TMEM185A BIN2 CREG1 TANGO2 CSKMT HORMAD2 P2RY12 FCGRT GP6 PLGLB2 ALG10B ZKSCAN3 CSTA CYTH1 GHITM FABP1 ASNS TCTA SPATA1 HPSE CNPY3 SLC12A3 UBE2F GLUL DERL3 NUDT13 EXOC3L4 MILR1 MGAT4B MRPL40 NUDCD2 DQX1 MAN1A1 EEPD1 WDR81 IL17RA PARP15 LRRC25 F13A1 TRAM1 CORO1A PSMC2 PRXL2C PDE1B RELT MAPKAPK3 ITGB2 THRSP RUNX1 MAP3K5 LAT2 MRC1 NMRK2 ARHGAP4 C9 PINK1 SASH3 TRABD2A SNRNP25 TMEM243 MOCS2 TSNAX LYVE1 HORMAD1 KCNS2 RCN3 CRIP2 TREML1 ANKLE1 SIRPB2 ITGAM EEF1E1 LAMC2 STOML1 CCDC188 MANBA MYB LILRB5 BEST1 ZNF689 PLEKHO1 ATP8B4 NFYA SVOPL PTPN22 RIN3 PLBD1 DOCK2 CORO7 TMEM238L SNX18 KDELR1 TNFRSF11B PTPRE ABCA12 CD163L1 TNFSF14 ZFP36 TIMM8A NECTIN4 APOL6 BBC3 REEP5 RPUSD3 LYN PIK3CG TNFRSF1B LST1 PLAUR RITA1 HLA-DRB5 RSAD2 AIF1 PCDHB16 GAS6 GADD45G POLD2 GPR174 TMEM219 NFAM1 SLC39A4 HRH1 ZNF710 INAFM2 ZDHHC6 WDFY4 STRAP C1orf162 FNDC10 TBXAS1 TMEM150B CSF1R KCNJ5 CUTC ARHGAP45 KLHL33 IL2RG CD200R1 CTSC SMIM15 PITRM1 GAB3 KBTBD12 POLR3F AMIGO2 MMRN1 CCL3 AMPD3 HNRNPA0 TXNDC8 MYO9B PM20D2 HRH4 CIITA LGMN P2RY6 ASGR2 MATK EIF3CL CYB5R4 MIMS2 AKNA MCEMP1 GPR141 CTSB MYO1F MS4A4E C3AR1 IRF2BP1 IL1B VSIR LTB4R2 CDV3 STK4 PIK3CD ZNF831 CHP2 MXD1 PTGER2 SKAP2 KLHL6 PSAP CYTH4 ABCA1 SPATC1 MRGPRF KCNE3 SLA AKAP3 IRF8 SLC46A1 RUBCN CTSZ S100Z PTGER3 LPAR5 MS4A7 NDUFB8 PIK3R5 IL4I1 TRPM2 FAM204A NMRK1 SIGLEC7 DPP7 RNF13 TPST2 TRIM60 TSPAN33 ADGRE3 IMPDH1 SLC7A8 CYBB NMUR1 MICOS10 LY6G6F CLC ARRDC5 PNMA5 THEMIS CPVL IKZF1 PGK1 TNFRSF11A FMNL1 CD36 SNX6 TEX48 TNFAIP3 CD163 AP2A2 DENND4B TP53I13 GRAP2 HCK GSAP PSMD10 TNFRSF10C PIK3AP1 MON1B FGD3 BEX4 TM9SF2 SUCNR1 DNAJC5 NPIPA5 DAB2 GJC2 TMEM273 TMEM156 LAIR1 TEP1 OR9A4 ATG7 CD28 FAM131B HAVCR1 OR51M1 OS9 RNASET2 RGS14 TOR4A GNAZ OSGIN2 PPM1N LY96 RNF135 OPRL1 CD244 NLRP12 TMEM106A GRK2 EFNA3 NPL TRIB1 SQLE SLFN11 NXPE1 MSANTD4 SQOR NRGN TNFAIP2 CAPN10 LSP1 CD300LF RASL10A CD300A KLF10 IGSF21 CAPZA2 TPPP2 UNC93B1 ETNPPL C16orf78 RASGRP4 ICAM1 PYY EFCAB13 C1QTNF9 TMEM154 EAF2 MYOZ2 GBP3 VAV1 PARVG TGFB1 BID FPR2 DGKG SAMSN1 GJA9 CCR1 ZBED11 RNFT1 EMB ADGRE1 PPAN ANTXR2 SLAMF8 ENDOU GPR132 GBE1 PCED1B IFRD1 NLRC5 MKNK2 APOL1 CAPN11 VGLL3 CYTIP FPR1 LCP2 SEMA7A GOLGA6B NLRP4 CLEC17A CD69 SAMHD1 ICOSLG SRGN GPBAR1 HRH3 CSF3R C3orf38 MAIP1 MLKL LGALS12 EDAR BACH1 ARRB1 TGFBRAP1 MCOLN1 CCL3L1 SELENOP CMTM6 CTSS MZB1 UAP1L1 CAB39 MOB3A ADGRG3 INPP5D MKNK1 CCDC38 CASS4 VAMP4 CD48 HOXA2 GPR65 LY6G5C ADAM28 CLEC7A SIRPB1 DPEP2 CSF2RA MCTP1 COX8A PRKCB EIF4EBP1 PEPD OAS1 PCYOX1 ARRB2 APOBR KCNG2 OR1M1 TRAF3IP3 DOK2 MS4A4A TMSB4Y SP110 SAMD1 SPN IPCEF1 MAN2B1 GTF2H4 BLVRB TNFAIP8 CHCHD4 VDAC3 UBXN2B DNASE2 P2RX1 OTULINL CACYBP FBXL22 NSMCE3 NDUFAF3 LACC1 LARP7 RAB8B TREML2 FIGNL1 NCKAP1L UBQLN2 PLEK ATG16L2 OSGIN1 LOX AOAH C11orf21 SPI1 CCNI2 ADAP2 VENTX STK26 SLC22A8 DENND1C TYROBP VSX2 NFKB2 ZBTB3 ITGAL SLC6A6 PRAM1 CCNJ SLC9A9 RHBDF2 LYL1 C9orf72 RAB8A A3GALT2 OR2L2 SEC14L3 GAS2L1 BTK LILRB3 PTCRA AMDHD1 JAML PPP1R35 HPGDS PCK2 TLR4 ITGAX THAP11 RCE1 FBLL1 TICAM2 UNC13D LGI2 AQP10 PTGFR ZNF488 TLR2 CRX HCAR3 CLEC1B MNDA P2RY8 SYK NXPH1 NCF1 CHRFAM7A IPO11 RABIF MED31 NRROS NAA80 PAK1IP1 ARHGAP15 HDIP1 CDKN2D SYNGR2 PYCR2 FCN1 ABI3 VSIG4 C3 FCER2 MYL7 TRIM59 SIGLEC5 ARHGAP25 ITGB3 STC2 REX1BD ZSCAN9 SHISA8 LILRA6 PTPN7 CEP295NL CDKN1B MALL SLC15A3 NUTM2A PF4 HCLS1 CD7 ITGA2B AKAP19 ARHGAP30 LILRB1 CCL5 IL18 CD83 VCPKMT FERMT3 PDLIM4 CARD11 PNP MS4A6A S100A8 ARRDC2 ARG1 LYZ ALOX5AP MUC12 DMRTC2 CD53 ELOVL7 ZFP36L1 PPBP CNR2 RAB21 CLEC3A SMARCA2 SAMD9 LRRK2 CLECL1 CARD16 SPNS3 RYR1 CD37 NT5E PADI4 LPAR6 CLNK SELE GALM ALAS1 IL31RA PRG2 FYB1 DOCK8 ZBTB48 MAMDC2 DGKD WAS RNASE6 CD4 HNMT ARID3A TRMT5 RETN AP1B1 IGSF6 USP36 DBI ARHGDIB C1orf174 SFMBT2 LAMTOR3 SIGLEC10 PTGR3 RUNX3 ATP2A3 MPP1 RNASE2 CMKLR1 RGS10 MARCO MYL11 SIX3 ERP29 DDT ZBED8L TIMD4 CX3CR1 SLC11A1 PSTPIP1 RNF166 ADAMTSL4 NLRP3 MEFV GSTO1 PDCD1LG2 CD86 GOLGA8K STAB1 GPR34 RBPJ TMEM40 HTR7 ASTE1 ANXA1 RAB39A RND3 ZNF534 ZNF263 THEMIS2 KTI12 MAF IL6R EPX F2RL3 PLA2G15 SPINT4 CEACAM8 APBB1IP SLC25A21 AADACL4 MYO1G RFESD BLNK ZYX EPSTI1
Column: 41593_2026_2432_MOESM2_ESM.xlsx-Supplementary_Table_9-Unnamed_14

Genes (594): IL17D TTC8 C12orf76 ZC3H12C SDCBP GTF2H1 NSG1 OSBPL9 OR11A1 DUOX1 SAT1 ST6GAL1 GPR137B PIGM C5orf15 MET PFDN2 DBT ZNF599 RNLS MAOA PLS3 HIVEP3 PDE3B TPCN2 SLC6A15 MBP CASP4 TULP4 FLCN HEBP1 SCFD2 LINGO2 LIF PDCD6IP BACE2 INPP5F GCNT2 WASHC4 ANKRD61 BBS12 NEURL4 SSPN GPNMB RAB27A TRIM32 PLXNC1 SHC4 VLDLR MSX2 ZBTB10 ST3GAL6 GSTA4 UGT3A2 GPRIN1 NLGN1 TMEM59 COL24A1 IGSF23 GBP2 STK32A TDRD7 ZNF418 GLS R3HCC1L TELO2 ROPN1B SULT1C2 GPRIN3 EIF4E1B RARS2 KIF7 EYA3 AEBP1 RHOBTB1 AHRR NPFFR1 GSDMD FMNL2 HYCC1 TMEM191B ST3GAL5 ZNF571 SMYD4 CLCN7 EPM2A RUFY3 MAPRE2 CNOT12 PHGR1 PTPRJ PTPRM RNF122 NKIRAS1 DACT2 LHFPL2 TBC1D20 DENND10 GATB ZBTB33 MYO10 SLC25A43 SMUG1 SFTPC NAGK CERT1 PHLDA2 GAD2 BRD10 CD8B2 ALG2 SPSB1 PDGFD APOC1 MESD FARP1 UBQLN4 PMEL RAP2B RREB1 ALDH1L2 TMEM87A PLAAT4 SEMA3C NUDCD1 LRP12 ASPH TMUB2 SERPINF1 HPS4 ABCB5 ZNF17 PUM3 PAX7 C3orf49 STX7 KLHL10 TRAF6 BCDIN3D CEP170B ADAM10 LMAN2 MCM4 RAB7A NARS2 SLC45A2 EDNRB BIRC7 THNSL2 SLC39A11 SORT1 MLANA PATL1 FCSK PHLPP1 CRYL1 WDR36 BHLHE41 ZFP3 ARL14EP NCK1 RAD51B CCDC22 MPIG6B ALG5 MMP17 PSMA1 MMP14 FBXO5 SV2A ZNF843 PIK3CB MOXD1 ARRDC3 SV2B LRCOL1 SLC16A6 BORCS5 DMXL1 MS4A6E MCM2 PREP GALK2 TNFRSF14 NUP50 MYRF HLA-DOB AP1AR MRGPRX2 UBL3 BCAN PBX2 SGCD CLMB LRRN4CL SNAI1 RAB38 LRMDA NRG3 TRIM50 MBNL1 ENOX2 ZFYVE27 PAMR1 NLRP7 BLOC1S6 BATF2 CD79B TRIB2 REC114 C12orf43 HSF4 TSPAN10 PRRT4 ZFYVE16 OLFM4 CCT8 PHIP PRICKLE3 NNT ASB11 FAM151B PLXNA1 GJB1 GJA3 SNAI3 LNPK BCL2A1 LGALS3 TRAPPC4 CABP7 EFCAB5 EIF4H RCAN3 B3GLCT NUP35 ZNF728 FMR1 AUNIP LHFPL3 TBC1D7 ARID5B ING1 NENF UBQLN1 TMEM161B ORC6 AP1S2 NAT1 DCBLD1 FMO4 CHSY3 ECM1 ARRDC4 MCOLN3 HELQ CDH1 TP53TG5 SLC19A2 ILRUN HNRNPF C1QTNF6 TYR SNX12 TSPAN14 COL6A6 SLC16A1 NRP2 PLEKHA2 SERINC4 TTC32 TTC21B PI15 ZNF777 ADRB1 SLC25A37 FSCB NOAZFP DMXL2 RBMX2 IGSF8 CLINT1 SLC24A5 C14orf119 PLGRKT JARID2 TOR2A MYO1D SOCS6 ACTA2 OLR1 SP100 IRF4 MAP3K6 CCDC154 CYP2C18 P2RX7 SEMA6D ORC5 DCT FAM161A MDFIC WDFY1 MIA3 AICDA STAT6 AFF3 CDK2 FAM120AOS METAP1D C9orf40 ASB9 IGSF11 STXBP1 RRAGD HSD17B1 ASPA SLC25A26 ENDOD1 GUCD1 SHF FAM53B SIRPA AVPI1 LONP2 FLRT1 SPIRE1 VPS11 OPN3 ITGB1BP1 DNAJB5 PKHD1 MYBPHL GLRX5 VPS8 SOX5 LYPLAL1 GALNT3 SNX8 HIBADH STXBP6 SLC18B1 CPEB2 CPQ TRPM1 TRAK2 GPAT4 CX3CL1 SLC25A51 GJC3 OAZ2 TMEM208 GAB4 HAS2 USP26 PRDM4 DNTTIP2 PRKCE EPS15 CLASP2 KLHL14 EMP1 SKIC8 TIGAR NAPRT TMEM68 MRPL35 ZNF106 BTNL2 ALG13 PRAG1 DIP2C BPNT1 GNS RHBDD3 MITF TESPA1 TRIM21 FIS1 KLF9 IFI16 CCKBR JAZF1 MS4A10 FMN1 MMAA PNLIP OR10K2 ESR1 CD6 MDGA2 SDHAF4 GDF15 CHST9 HMSD FBXW2 CD226 BET1 HBS1L ZNF222 CYB5R2 SERPINE2 SSH2 SPMIP8 MLPH C2orf66 CYBC1 GCGR CAPN3 GPR180 TDRD3 MRPL24 ANXA5 ZNF12 DAPK1 KRT14 LONRF1 DNTTIP1 TOPBP1 B3GNT2 PINLYP RASSF8 TFAP2B RNMT LYST MTHFS EVI2B GYG2 FLACC1 ALX1 EXOC8 ADGRD1 SPATA9 MORC4 ATP10A CYB5B COPS6 APPL2 ALG14 IGSF3 KLHL29 PCDH7 HEXA CLDN1 PLEKHA5 NDUFA11 KCNJ13 CD44 UBE2E3 KIAA1586 MRPS25 MTR NBL1 UGDH KIAA0930 GPER1 FER GLMP MOSPD2 KXD1 VAV3 RHOBTB3 SLC10A6 TBC1D3L GPR155 NAB2 ANKRD30B LAMP2 ZBTB41 HPX SMPD2 HPGD SYVN1 RIPPLY1 ZNF24 CTRC LZTS2 TRIM9 UQCRC1 MAGEE1 GAB2 CABLES1 NAF1 TRIM63 PIWIL1 IRS2 TYRP1 S100A2 INTS7 HSFX1 TMEM128 FNIP1 CCDC28A ERC1 CD59 SETDB2 SOAT1 GPR143 GPR52 C12orf75 MAT2A ALDH1L1 CYP27A1 MBOAT1 AIMP1 TFAP2A WDR91 ANKRD44 PIP4P2 AP1S3 GBP6 JAK1 LGI3 TMX4 PEX3 SSH3 APEX2 SMC6 SOX10 OSTM1 PLA1A GRK3 ETV5 GGACT KLHDC8B IL1R2 SLK SETD1B SEPTIN7 SUGP1 CFB METTL9 REV3L FNIP2 IFI35 TIMP2 VAX2 TMEM268 PHLDA1 NOL3 RPRM GLOD5 DHX35 TOE1 TRADD PAX3 FAR2 FOXN2 MYL12A SLC5A10 RNASEL FAS RGS20 SPRYD4 MPP4 TMEM255A TATDN3 PRDX4 TNKS LOXL4 TAF9 RTP4 PLEKHG4 FXYD3 ILKAP ENTREP1 PIP4K2A AMDHD2 TNFAIP1 SDF2L1 FBXO17 MGARP RDH11 GNPTAB BNC2 ZNF449 VEGFD WDSUB1 LPGAT1 RHOQ MYO5A TMEM26 ATP6V1C1 LRRC39 ST3GAL4 PAICS ESD KCTD7 RTTN CD5 PTAR1 DDIT3 PYGL MAP1LC3B2
Column: 41593_2026_2432_MOESM2_ESM.xlsx-Supplementary_Table_9-Unnamed_15

Genes (617): ZNF300 PRRT2 RABGAP1 GUCY1A1 IL2RA SEPHS2 RBPMS MT-ND2 OLFML2B SLFNL1 WASHC2A NEURL3 ECE1 CYTH3 ITGA4 AP2S1 EPS8 RAB33A PHLDB3 CACNB3 STAT4 RELL1 MRPL1 LZTS1 INTS13 KLRB1 ZW10 TRAF1 ARHGAP42 BCL2L15 ST6GALNAC4 HINT3 TBC1D1 AK1 RNF152 CYP4V2 BTN2A1 POP5 GJA5 CLIP2 CASP8 NLRC4 HIP1 TMEM168 CDC42BPA BLCAP SMIM12 FILIP1L PLCE1 ZNF93 SNU13 ATP7A MOB1A TGFB1I1 PSMB4 KLK4 ACTN1 PRPH FBXO3 CD248 DGKB COL4A2 RHBDL2 BPGM TBC1D25 OTP MTFR1 PRPF38A DCAF4L1 SLC20A2 TMEM265 MEX3A SERPINB8 NAB1 ARID5A CCDC142 MDFI HAT1 LAT SERPINE1 SERHL2 PXT1 C11orf24 VSTM4 TRPC4 EEF2KMT ROBO2 ADAM8 TWNK ANP32D IMPACT GPHRB LRRC8B RSU1 UACA DLX2 TBCEL GPRC5C SDR39U1 SLC16A12 ARMCX6 DLC1 WDR41 ZNF888 RBM8A RNF44 ERCC6 HAS3 PDK2 ZEB1 C1orf56 PPP1R12A HIGD1B GLRA1 FAM43B ASAP2 DUSP28 NUDT10 NHERF1 COL4A1 CCL2 SLC43A3 FN1 SURF2 RGS5 CNTNAP1 SLC10A3 TAGLN GPR176 INKA1 SPINDOC ICMT SLC29A1 TEKT5 STARD8 PTEN ARHGAP10 SNIP1 ADORA2B HSPA1A FAM161B NKD2 HSD17B11 SLC36A1 NUFIP1 LIMD2 STRADB RAB6B BRPF3 GCSH RBM27 SEPTIN4 THYN1 STATH DPY19L2 PRKX LRRC45 PLCL1 OR2A14 MOGS GUCY1B1 PRSS27 GBA2 EDNRA SRSF9 PSMD13 KCNE4 STON1-GTF2A1L ZNF883 MED22 CLN5 SEPTIN5 CA5A BRF2 HEYL PSMB8 ALG9 TMEM121B CDK11B ZC2HC1A TMEM74B PDE6A PPP1R14A ARHGEF12 MOGAT3 CHML FAM162B CCDC71L SCYL1 ITIH4 DRAP1 CDC42EP1 ZNF486 SYNPO2 HIC1 MYO1B BGN SLC35F6 C2orf92 IFFO2 FBP2 GSTM5 SRRM5 SF3B2 ITGA1 CYP4X1 NELFB CAV3 PFKFB2 ZFP92 PRKG1 RBPMS2 MFSD2B ADCY5 PDE7B KLC3 TXLNA SPINK14 ACTN3 DBR1 DDX59 LRTM1 TSPYL4 SELENOM CDC42EP2 DPH1 PCDHB12 ZNF862 INAFM1 TSLIG3A RPF2 EBF2 ZNF45 NOTCH3 ARSF AGAP2 PRMT8 C11orf96 NLRP9 EGLN2 SLC27A4 AGT HNRNPAB TRPC3 ARLN MLX IFT46 RASL12 ZNF2 SDSL LPP VSTM5 CHMP1B C9orf78 HAL FGF1 LIX1 CACNA1C LARS2 TRPC6 C5orf22 ITSN1 RBBP5 GGT5 TARBP2 C2orf15 AXL FAM43A CAP1 ITGAE CPT2 SNRPG GRIN3A SLC2A4RG GNPDA1 OBP2A TM6SF2 KBTBD7 ZFP69B EXOC5 NR1H3 PPP1R14C CR2 MPLKIP CYP1A2 FAAP20 NUP133 CSPG4 ADCY3 FAM110C MAST4 EXOSC7 CYTL1 ASNSD1 PER1 FLNA FOXN4 POLR2G SHBG ACER2 CRACR2A HAUS3 PDE4C TNKS2 SPECC1 CHST2 SLC38A11 PELO TLCD5 TAX1BP3 GBP1 DENND2A TMEM9B FEM1C PDE8A EPCIP SNRNP27 ABCG4 ZNF774 GPC5 ZNF792 POLR2H ZNF436 PDE3A RASL11B CCZ1 PLXDC1 NOL11 CCNQ AGRN TPP1 METTL23 LDLRAD2 PEAK1 SFR1 ZC3H11D EDEM2 LIN7A COLEC10 RNF24 SLC12A1 CCL19 CCR10 TBC1D2B C17orf58 ALOX15B WSB2 OR1L8 ESRRA DLD SOX12 ZBTB46 SEPTIN12 ALKBH6 DVL1 POP1 ABCC9 IGFBP7 PPM1F ID1 GFRA2 ACSBG1 CACHD1 B3GNT5 JPH2 TSPAN15 COL18A1 TMEM200B LRIF1 ANKRD65 IL21R CAAP1 GSPT2 SUSD5 SLC7A13 VAMP3 ITGA11 VCL FUZ CLEC5A EIF4A3 KCND2 HAPLN3 SPATS1 PTGIR SRD5A3 PTK6 DEDD EID3 BAG3 ARL6IP6 NEMP2 IFFO1 ZNF404 FARSB TAS2R46 TRIM13 TOR1AIP2 CCDC102B PPARGC1B CYB561D1 ATG5 ROCK2 RFTN1 GOLM1 NDUFV2 ZNF805 ANPEP ERAS NFKBIA EBF4 TMEM123 TXN MYL9 PDLIM7 DMRTA2 ZNF747 RNASE13 TAC4 FREM3 BET1L LRRC40 TAS2R10 GPAT2 NPIPB6 USP35 ADARB1 UCP3 CAPN6 PAPSS2 ID3 COQ10B MCAM SLC30A10 ADAMTS4 NDUFB2 DOCK10 P2RY14 KBTBD4 PAG1 TEAD4 S100A4 RAB3A PEX10 C11orf68 STYK1 C2orf76 PAF1 AMOTL1 NUTM2D RCBTB2 RXYLT1 CALD1 DUS3L ARPC5 GJC1 SLC25A35 HRH2 RIPOR1 PIP5K1B RNF181 SLC10A4 MCU TSGA10IP ZNF275 VTN PTPRT PHF5A CPPED1 TSPAN31 PZP GUCY1A2 CFP NUDT1 TRIML2 ZIC1 SULT1E1 FAM20C PEAR1 DYNLL1 ANO3 MYOCOS STK17A S1PR3 SLC28A3 C1QL1 ZNF510 FEM1A HLA-DMA PCDHGB3 SLC6A12 SUV39H2 BLOC1S5 SPON1 PPFIBP2 SEC14L6 ATP10D C11orf87 ABRAXAS1 TFPI RNPEP LAMC3 PRDM8 MYCN C6orf47 ZNF560 SEMA5A EDEM3 COL6A3 SMIM3 GBGT1 KEAP1 MPV17L2 TMEM94 SLC6A1 FRMD4A TAP2 SLC4A9 ARG2 NDUFA6 DIRAS2 ZPR1 LAX1 TMPRSS11A MRPL13 CHST7 FGFR1OP2 CYSLTR2 F2RL2 TRIM58 SLC25A22 ZNF727 IL1R1 MIS12 CIMIP2A EID2B PAWR CLDN3 GRM3 DLEU7 AP3M2 KLHL17 ZNF703 AMIGO1 CDCA7 WDR18 PGC SPRY4 DHODH PDZD2 ARHGEF17 HEMGN DYRK2 GLYCTK SRPK3 PPARG ATG101 RTCB DSEL CCNE1 LAMA4 UPK3BL2 SMIM22 COMMD2 DAZL ITIH5 FSCN3 MT-ATP8 NPIPA3 C4orf46 C9orf153 PITX1 DRC12 CREM METTL2A SELPLG PCDHB15 GPCPD1 HHIPL1 ANGPT2 RWDD4 RCSD1 IPPK PICALM DNAJC9 OLFML1 ALKBH4 IL27 CAPNS2 IL4R PDE8B PCIF1 PDGFRB CIMIP7 C8orf76 GRIA1 GEM TFG DUSP12 KCNJ8 ZG16B PTRHD1 CPE SRM EHBP1L1 CORO2B PSRC1 CCDC3 PDLIM1 HR MPC1 TP53INP2 RSL24D1 HYPK THY1 HCRTR1 MNT
Column: 41593_2026_2432_MOESM2_ESM.xlsx-Supplementary_Table_9-Unnamed_18

Genes (760): FAM181B SOCS2 NYNRIN TFAM ROS1 PSORS1C1 RPS11 RPL27A EDC4 NDUFB3 FRMPD3 RGN ARPP19 RPL38 CSK SMPD1 COQ7 PSMB10 RPL4 CHCHD2 CCND2 DNAJC4 ZNF576 SMIM1 COMMD6 SCML4 C19orf53 TUBA1B TSN TINCR S100B MRPL32 IFT57 FAM219B PTMS RPS29 PPP1R14B RPL35A SBDS SLC17A1 PRMT3 UQCRQ CDK9 FZD9 ACKR1 ADPRH HNRNPA1L3 RPS20 PHB2 CHCHD5 EMC4 TMSB4X RNASEH2C CLIC1 ATP5ME ORAI3 DTYMK RPL22L1 CALM3 RPS8 GPX3 GOLGA6L7 TSPYL5 ABCD1 GAPDH EEF1G RPL10 SERF2 SNRPD2 VPS37A RPL11 GADD45A PAGR1 MIEN1 PRDX2 ARHGDIA CCDC78 FKBP8 GJA1 LGALS1 EREG EAF1 GPAA1 ARL6IP1 ZBP1 NINJ1 FCGR3B RLIG1 MTERF2 S100A1 RPLP2 ZNF229 RPS28 RPL36A LYPLA2 RPS23 CIMIP2B FGL2 ATF2 CHRDL2 HSPA1B IQCF2 COL1A1 CLEC19A PABPC1 TUBB1 TIPE2 TMEM35B DCAF13 BCHE SMARCA5 MT-ND3 CDC26 VIM PNPLA2 SPIN4 LDHB KCTD21 ACP2 PSMB6 C1orf146 RPL13 RLIM TTC33 RAB1B SUSD2 MIEF2 TIMM13 ATP6AP1 RAPSN POGLUT3 FBXO44 EIF3H NME2 NEU1 CALR UBC POLR2L TUBB2A CTSD TMEM258 METTL26 PEBP1 CCDC85B CKS1B PPDPF NDUFB4 ENO1 RPS15A SH3BGRL3 TMEM102 PRDX1 PRR36 ACTB OLAH POLR3K TTI1 AK6 RPSA GCHFR TRIR GML CSRP1 TRMT2A IDH1 MANEA FAU INSIG1 TMEM106C TPRN TXNL1 ACHE SLC25A6 PQBP1 RPL15 SHMT2 ITPRID2 ELOB TMEM33 FAM90A1 ZNF550 PIGBOS1 EIF4A1 MYL6 RAB39B SLC25A46 ATP5MF POLE3 LY6E TMEM203 FRAT1 COX7A1 COPRS RPS25 MRPL44 FTH1 PSMC3 CAMKV CHST4 IMP3 VAT1 NAXE HTRA4 ZBTB32 RBP2 TXNDC17 COL6A1 PPWD1 MRPL54 TPT1 HSPA8 ISCA2 GMFB INMT FTL AURKAIP1 MED18 PTGER4 RPL23 FKBP2 RACK1 AGA BST2 PNLIPRP1 C8orf82 MAEL GLIPR1 MRPS12 C1QTNF2 ISLR HBG1 HSPB1 CCDC167 MYORG SPARC FOXS1 RPL22 NPC2 BCAP29 AMY2B EEF2 IGFBP4 RUNX2 ZBTB2 CNN2 PSMA4 GNG12 S100A11 RPS26 RIT2 CRIPT BSG RPS10 LTB VAMP1 RPS4Y1 CD81 COA8 CST3 RGS16 COX6A1 MAJIN MIF RBM7 UBE2M SFT2D3 FPR3 MEA1 NDUFA3 RPL32 KRT86 NDUFS5 KCTD12 CKAP4 TMEM160 PFN1 HOXB2 GADD45GIP1 SPDYE1 CTSF TIMM10 SYPL2 C1QA KBTBD6 EIF5A BLOC1S1 CD63 NICOL1 CHMP2B EMC6 STMN1 AP2M1 ZNF672 ALX4 BTF3 SF3B5 GALNTL5 GSTM3 ZNF770 RPL31 CCDC6 SRRD MEDAG CSNK2A2IP NGRN RPS4X LIPT1 SEPTIN14 ZNF845 PDZD11 GABRR2 RPL8 UQCC2 CHCHD10 MT-ND1 RPL18 SSR4 BPI MRPL39 COPZ1 CUTA TMA7 STX10 SMIM19 FBL GSTA5 MT2A RPL37 TMED7 TRMT1L RPS13 SPCS3 NOP53 UBE2S AFF2 RPL18A EFEMP2 TRIM3 KCNF1 RPS17 PPP1R3B MDM2 RNPEPL1 UBA52 RPS7 HINT1 COL6A2 NME1 MARCKSL1 SATB2 PNPO FZD8 SYCE1 AKR1C8 UQCRFS1 RPS6 ABT1 SFN GP2 MRFAP1 PFN2 E2F4 MMADHC SNRPD1 S100A10 CAVIN3 SOX9 HNRNPA1 TPI1 ALDOC ANAPC13 SLC71A1 CAPN8 EFNA2 CRABP1 SLC39A7 LRP3 C1QBP RPL26 SLC25A31 OLFML3 TMPRSS15 CYP4F22 YBX3 S100A16 NDUFB7 OAZ1 MROH2A FZD10 PHPT1 USP27X MYL12B TRPV6 ZNF428 HTATIP2 RPL37A EXOSC2 COX7A2 OGFOD1 IFITM3 RPL5 COX5B IL40 UQCR10 RPL34 KLHL9 C17orf113 PCDHGA4 ZNF526 COMMD8 RPL36 ATXN7L3B SNX17 RAD9B SLC33A2 ANKRD50 DUOXA1 CPA2 TLE5 GSTP1 TIMM22 ATP6V0A4 RPL30 PCYT2 TMEM200A SLC16A3 KRT222 MMP2 SLC13A1 MRPL55 TMEM80 CCDC63 RPL35 RPL7 EIF1 NPM3 AMER2 RPL17 RPS18 TLCD1 CNFN CYP2U1 SPRYD7 RPL24 SCGB2A1 CSNK2B TPBGL ERAP2 BCCIP SRP14 HBG2 RNASEK IFI6 STEAP4 IMPDH2 AKT1S1 LAGE3 LAMTOR5 SERPINH1 AP1S1 RPL10A MAGEB1 TFF3 CTU2 NDUFB10 GDF10 EXOSC4 SCOC NACA STUB1 HSBP1 RPS3A RPS3 RPL41 SLC1A5 B4GAT1 ARL2BP PFDN5 LCT ATP5IF1 MRPL37 ASIP YBX1 PCDHB7 PTER PNOC RPL36AL CLDN9 TPRG1L COPS8 RPL39 RPS15 TP63 UBE2A PACSIN3 SLC25A15 PPM1M DYNLT3 SNRPB2 RDH5 ABHD13 WNT3A ZNF547 FNDC4 METTL3 ATRAID RPL27 FZD7 PPP1R3G ZNF679 PCDHB13 PNMA6A RPL21 TRIM28 RPL3 RPL14 ACADS ZIC4 CCDC61 HCCS TAF10 DCAF11 KLHL15 PCBP1 AASDHPPT PTMA MRPL51 FSTL1 HBA1 ATP5F1E RPLP0 MFAP2 RPL6 TUBB RNF5 DPY19L1 SP5 DYNLRB1 TMA16 BTBD6 HSPA13 PUS7L RPL7A SSNA1 GRN ATP5MC3 SLC25A28 RPS5 TOMM20L MPEG1 TMEM109 RPS9 C12orf57 GPATCH11 ZSWIM1 SFTPB LAMTOR2 RPS12 KLF4 THBS2 AQP6 FXYD1 OR2AT4 NPB SLC1A6 IL7 PSMA2 FABP7 ACTG1 ATP6V0C HGH1 DCUN1D3 UBB SLC39A3 GASK1B CDKN2AIP PSMB1 EDF1 SLC35B2 RHBDD2 AKIP1 BLK C17orf107 PLK4 UBE2D1 MCAT C16orf86 SFRP4 BCKDK SNCB RAB14 MT-ND4L ACTR2 ITM2C CDIPT CNNM3 BLOC1S3 FMOD CPSF4 UQCRB PTPMT1 CFL1 NAGA C1orf122 ARC CENPB PPP1R15A HAPLN1 OTUD1 IDUA TUFM PSPN NAP1L3 TM4SF20 RPL19 EMILIN3 PRDX5 CAPNS1 MDK C7 TMED9 SLC49A3 ISG20L2 TUBB2B TMEM147 S100A6 SSR3 NXPE3 RPS21 RNF7 AHSP OST4 MARCKS CRYAB TAS2R3 GUK1 SPMIP4 BCO1 APMAP HLA-C TMSB10 EEF1A1 MFAP4 CLTB RPL13A GALNT5 ECRG4 FAM32A C16orf89 GABARAP RNASE1 NDUFA13 SLC22A2 RRAGA MPDU1 RPS14 CIAO2B PHKG2 NSA2 ELN TNNT3 HBA2 ARF5 TMEM119 MT3 ABCF3 NDUFAB1 EGFL6 GNB2 EMILIN1 BYSL COX7C UQCRH TIFA NKX3-2 PCDH10 OBI1 DHRS4L2 HIGD1A RPS16 RPL23A FZD5 CDT1 RPL29 FCER1G RPS24 MSC CYP1B1 TIMMDC1 ZNF669 FIBIN SACK1B COL3A1 CDK4 RPS19 RPS27A TRMT112 VANGL1 MYCL ROM1 POP7 MIS18A EPOP CYBA LNP1 COX4I1 COX6B1 F2R ZNHIT1 TONSL MGAT4D WDR83OS PSMA7 TMEM47 LSM10 TFPI2 IGFBP2 OOSP2 TSLIG2 LRRC19 NAA30 SLC10A5 KRTAP5-10 COPS9 RPL28 OOEP POLR2I PPIA EEF1B2 RABAC1 RPS27 MAP10 PRSS38 CDC50B TIMM8B PTGS2 UHMK1 NGLY1 ARL2 NDUFC2 APOE RPL9 CROT RPS2 RPLP1 MZT2B CA14 TRAPPC1 UBL5 OCSTAMP RPL12 ACSM5 EIF2S1 SPRR2D AZIN1 WFDC10B MRPS2 RTL8B ATP6V1F SDS
Column: 41593_2026_2432_MOESM2_ESM.xlsx-Supplementary_Table_9-Unnamed_19

Genes (195): FHDC1 SLC35F1 ZMYND15 RBMS3 BZW2 ASIC5 SEMA4C DUSP4 STARD13 VAT1L ADAMTS16 PSKH2 BRINP3 LAMB1 NABP1 BCAS1 ARHGAP19 GLDN ADGRB3 SH2D7 DST CTXND1 INSL5 PLAC9 KCNK5 FIGN FGF7 L1CAM CTNNAL1 PITX2 AFAP1L2 RHOJ OAF HSD17B14 FSTL5 EGFLAM BIN3 PMEPA1 GPR37L1 PAX6 KISS1 PMP2 MUC7 PRIMA1 MLIP OR8S1 KRT34 KCNK12 PLEKHA4 GPC4 FAM237A TRPV3 ZFYVE28 OR2AJ1 CLDN24 QKI IL4 CAPN5 LPCAT2 RASGEF1C KCNMB4 CCL23 IL1RAPL2 FA2H KCNA1 COL20A1 CGAS BEND2 DCAF12L2 FAM180B PAH FGF9 SH3GL3 TMEM176A DAOA BMP8B LGI4 IL7R SCN7A ARPC1B ITPK1 TENM3 UGT8 OR2J1 ADCY6 PDE9A NR4A2 DEPDC7 ADAM23 GRIN2B TIGIT NRXN1 LPL STAR OLFML2A ARHGEF4 NKAIN3 PRSS48 APOBEC4 FADS1 GNG2 MMP15 NCAM1 MAG MEGF9 PRX CDH19 SLC9A3 NLRP6 CD22 DTD2 SPATA22 SLIT2 WWP1 LOXL3 EXTL1 SFTPA2 MICALL2 SHISA7 NUAK1 GINS3 ATP10B CTNNA3 GRK7 ILDR2 NXPH4 PLA2G4A KAT2B MMD2 CDH7 BCAT2 PLAAT3 LAMC1 GTSF1 PAX1 SECISBP2L DAG1 KCTD11 HKDC1 NKAIN4 HMGA2 DEFA3 GRIK3 LMTK1 MT1X FREM1 MSRB1 NUDT17 RHEBL1 DHH TAS2R50 FAM78B CIDEC CLN8 SIPA1L2 MPZ COL5A3 METRN THSD7A TEAD1 ADGRD2 MT-ND6 SLITRK2 SPMIP10 PLXDC2 GPR17 DMD GAS2L3 TMEM92 FOLR3 FXYD4 CDKL1 LAMA2 PMP22 ZEB2 TBC1D3 POU3F1 ERBB3 EMP2 GPR83 GATM C1orf198 LRRTM4 CADM1 SCD PLP1 C1orf94 PTGES MRPL53 SEMA3B TNFAIP6 GRP GALP GAS7 GFRA3
Column: 41593_2026_2432_MOESM2_ESM.xlsx-Supplementary_Table_9-Unnamed_20

Paper: PMC13724278 (part 10 of 12)
